Paper: PMC12241315
Source: Rummagene, which extracts columns of genes from supplementary tables. Genes are given as human symbols even where the study used another organism, and not in the table's order.

Column: 41746_2025_Article_1810.nxml-Table_3-Biomarker
Genes (5): ERBB2, ESR1, FOLR1, PRAME, TBCE
